Paper: PMC12082951
Gene lists read by software from the paper's tables and supplementary files (Rummagene). Names were converted to human gene symbols, whatever the organism studied; row order is not kept.

Column: 41065_2025_445_MOESM1_ESM.xlsx-Sheet1-CDC42
Genes (119): MEF2A, CTSB, TLR5, TPP2, DOK7, RPL28, RPL26L1, RPS10, CD82, PRPF3, TRPC5, CP, RIPK1, BARD1, SNRPA1, PKN2, PLAU, GATA4, RAB13, TSC2, RHO, HEXA, PLCB4, HLA-DQA1, ADAM10, ARF6, MRPL15, CYP11A1, GTF2I, FAM162A, CXCL13, ABCB5, SF3B4, HDC, EDIL3, FZD5, AP2S1, NOC2L, RBM10, CDC23, ADCYAP1, DICER1, SF3A2, ENPP1, CD47, KRT14, DUSP1, CASP7, FTL, CASC3, CCKBR, ALDH9A1, UCHL1, ABCB1, PSMC5, ADH1A, PIK3R5, HTR7, TYR, MRPL4, KISS1R, DMRT1, BID, CACNB2, POLR2K, FIBP, PSMD2, BLZF1, POSTN, CHEK2, CYP19A1, IVL, HOXC6, ABCB11, TGFBR1, HRNR, CD24, BIRC5, TAC1, DOK1, GSTP1, SFN, SDHA, LDHA, FGFR3, EPCAM, BDKRB2, CYC1, NANOG, MRPL21, IGF1R, ADRA1B, EEF1A1, POU4F1, ERBB2, ELK1, DCT, IL1RAP, FGFR2, PIGR, NEUROD1, FRS2, CSTB, CUL4A, FGF9, ITGB1, ANAPC1, RANBP1, ABCC9, TSG101, ITGB7, TRIOBP, S1PR2, GPBAR1, MRPS30, MTDH, DTX3L, USF1, FTH1
